Source: Rummagene, which extracts columns of genes from supplementary tables. Genes are given as human symbols even where the study used another organism, and not in the table's order.

Genes (32): ACTR2, ATAT1, CAPZB, CASK, CELSR3, CPS1, DCX, DOCK7, EIF4G1, EML4, FERMT2, GNG2, GPI, GSK3B, HSPH1, JPT1, KIF21A, LUZP1, MACF1, MAP2, MAP4, MAPT, MARCKS, MINK1, PRRC2A, RAB11A, RAB11B, RALA, SH3PXD2B, TJP1, ZC2HC1A, ZCCHC3
Column: ACEL-24-e70215.nxml-TABLE_2-Gene

Genes (683): A2ML1, AAK1, AASDHPPT, ABCD3, ABLIM1, ACAA1, ACACA, ACAT2, ACLY, ACO2, ACOT7, ACOT8, ACOX1, ACTB, ACTG1, ACTR1A, ACTR2, ADD1, ADD2, AFDN, AFG3L2, AFTPH, AGAP1, AGAP3, AGFG1, AGK, AGPS, AHCY, AHNAK, AHNAK2, AIMP2, AK1, AKAP12, AKR1B1, ALDH7A1, ALDOA, ALOX12B, AMPH, ANK2, ANK3, ANXA1, AP2A2, AP2M1, AP3B2, AP3D1, APOD, APOOL, ARG1, ARGLU1, ARHGAP35, ARHGDIA, ARL8A, ARPC1A, ARPC2, ARPC4, ASAP1, ASCC3, ATAT1, ATL1, ATP1A3, ATP1B1, ATP2B1, ATP5F1A, ATP5F1B, ATP5F1C, ATP5PB, ATP5PD, ATP5PO, ATP6V1A, ATP6V1B2, ATP9A, ATXN2L, AZGP1, BASP1, BIN1, BLMH, BTBD8, CACYBP, CADPS, CAMK2B, CAMK2D, CAMSAP1, CAMSAP2, CAMSAP3, CAND1, CANX, CAP1, CAPN1, CAPZB, CASK, CASKIN1, CASP14, CAT, CBARP, CC2D1A, CCAR2, CCDC88A, CCT2, CCT3, CCT4, CCT5, CCT6A, CCT7, CCT8, CDSN, CELSR3, CEP170, CFL1, CHCHD3, CHTOP, CKAP4, CKB, CLASP1, CLASP2, CLIC1, CLINT1, CLTC, CLU, CNOT12, CORO1C, CORO2B, CORO7, CPA4, CPS1, CRABP1, CRACD, CRIP2, CRMP1, CROT, CS, CSDE1, CST6, CSTA, CTNNA2, CTNND1, CTNND2, CTSA, CTSB, CTSD, CTSV, CTTN, CYB5R3, CYLD, DARS1, DBN1, DBNL, DCD, DCLK1, DCTN1, DCTN2, DCTN4, DCX, DCXR, DDAH2, DDX17, DDX23, DDX3X, DDX46, DDX5, DDX6, DECR1, DECR2, DHX15, DHX9, DLAT, DLST, DMTN, DNAJC13, DNAJC6, DNM1, DNM1L, DOCK7, DPYSL2, DPYSL3, DPYSL4, DPYSL5, DSC1, DSC3, DSG1, DSP, DST, DSTN, DYNC1H1, DYNC1LI1, DYNLL1, ECH1, ECM1, EDC3, EDC4, EEF1A2, EEF1D, EEF1G, EEF2, EFR3B, EIF4A1, EIF4B, EIF4G1, EIF4G2, EML1, EML4, ENAH, ENO1, ENO2, EPB41, EPB41L1, EPB41L3, EPHX2, EPRS1, EPS15L1, ERC1, ERLIN2, ETFA, ETFB, FABP5, FARP1, FASN, FDPS, FERMT2, FH, FKBP4, FLNA, FSCN1, FTSJ3, G6PD, GAP43, GAPDH, GDAP1, GDAP1L1, GDI1, GGCT, GGH, GIT1, GLRX, GLS, GM2A, GNAI1, GNAO1, GNAQ, GNAS, GNAZ, GNB1, GNB2, GNG2, GNPAT, GOT2, GPHN, GPI, GPRIN1, GPRIN3, GSDMA, GSK3B, GSPT1, GSTP1, H1-0, H1-4, H4C1, HADHA, HADHB, HAL, HBA1, HINT1, HK1, HNRNPA0, HNRNPA2B1, HNRNPA3, HNRNPC, HNRNPD, HNRNPH1, HNRNPH2, HNRNPH3, HNRNPK, HNRNPL, HNRNPM, HNRNPU, HNRNPUL2, HP1BP3, HSD17B10, HSD17B12, HSD17B4, HSDL1, HSP90AA1, HSP90AB1, HSP90B1, HSPA12A, HSPA4, HSPA5, HSPA8, HSPA9, HSPB1, HSPD1, HSPE1, HSPH1, HYOU1, IARS1, IDH1, IDH2, IDH3A, IFI16, IGBP1, IMMT, INA, ITSN1, IVL, JAKMIP1, JCHAIN, JPT1, JUP, KIDINS220, KIF21A, KIF2A, KIF5C, KLC1, KLK7, KPLCE, KPNA3, KPNB1, KPRP, KRT2, KTN1, LAMA1, LAMB1, LAMC1, LAMP1, LARP1, LASP1, LCN1, LDHA, LDHB, LGALS7, LGALSL, LMNA, LMNB1, LONP2, LRPPRC, LTF, LUC7L2, LUC7L3, LUZP1, LYPLA2, LYZ, MACF1, MACROH2A1, MACROH2A2, MADD, MAP1A, MAP1B, MAP2, MAP4, MAP6, MAP7D1, MAPRE1, MAPRE2, MAPT, MARCKS, MATR3, MCCC1, MCCC2, MDH2, MIF, MINK1, MPC2, MRPS5, MT-CO2, MTCH2, MTCL3, MTDH, MYH10, MYH9, MYL6, MYO5A, NAPB, NAV1, NCAM1, NCCRP1, NDUFA9, NEFH, NEFL, NEFM, NES, NID1, NIPSNAP1, NNT, NONO, NPEPPS, NPM1, NSF, NUDC, NUDT12, NUDT21, NUMBL, NUTF2, OCRL, OGA, OLA1, OPA1, OXCT1, PACS1, PAFAH1B1, PAFAH1B3, PAK2, PARK7, PC, PCBP1, PCCA, PCCB, PCLO, PCMT1, PDHA1, PDHB, PDIA3, PEBP1, PEX13, PEX14, PEX5, PFKL, PFKM, PFN1, PFN2, PGAM5, PGD, PGK1, PGM2L1, PHB1, PHB2, PHGDH, PHYH, PICALM, PIGR, PIP, PKM, PKP1, PLD3, PLEC, PLEKHA5, PLPPR3, PNP, PNPLA8, POF1B, PPA1, PPFIA3, PPIA, PPP1R9A, PPP2R1A, PPP2R2A, PRDX1, PRDX2, PRDX5, PRKACB, PRKAR2B, PRKDC, PRPH, PRRC2A, PSMA6, PSMB3, PSMD3, PTGES3, PUF60, PYGB, RAB10, RAB14, RAB18, RAB1A, RAB2A, RAB3A, RAB3C, RAB5B, RAB6A, RAB7A, RABGAP1, RACK1, RALA, RALY, RAN, RANBP2, RAP1GAP, RAP1GDS1, RARS1, RBM14, RBM39, REPS1, RHOA, RHOB, RIOX1, RNASE7, RPL10, RPL11, RPL13, RPL13A, RPL14, RPL15, RPL17, RPL18, RPL18A, RPL19, RPL21, RPL24, RPL27, RPL27A, RPL28, RPL29, RPL3, RPL30, RPL32, RPL34, RPL35, RPL35A, RPL36, RPL4, RPL5, RPL6, RPL7, RPL7A, RPL8, RPL9, RPN1, RPN2, RPS11, RPS13, RPS14, RPS15A, RPS16, RPS18, RPS2, RPS23, RPS24, RPS25, RPS3, RPS3A, RPS4X, RPS6, RPS7, RPS8, RPS9, RRP12, RSL1D1, RTN1, RTN3, RTN4, RUFY3, S100A11, S100A2, S100A8, S100A9, SAFB, SBSN, SCGB2A1, SCP2, SCRN1, SEC22B, SERBP1, SERPINA12, SERPINB12, SERPINB3, SFN, SFPQ, SFXN1, SFXN3, SH3PXD2B, SHANK2, SHMT2, SHTN1, SIPA1L2, SLC25A1, SLC25A10, SLC25A11, SLC25A12, SLC25A13, SLC25A22, SLC25A24, SLC25A3, SLC25A4, SLC25A5, SLC25A6, SMAP1, SNAP91, SNCA, SNCB, SNCG, SNRPD2, SNRPD3, SOD1, SON, SORBS2, SPRR1B, SPTAN1, SPTBN1, SRCIN1, SREK1, SRPRA, SRRM1, SRRM2, SRSF1, SRSF11, SRSF3, SRSF7, STIM1, STIP1, STMN1, STMN2, STX1B, STXBP1, SUCLA2, SUCLG1, SUGP2, SV2A, SYMPK, SYN1, SYNCRIP, SYNJ1, SYNM, SYNRG, SYT1, TACC2, TAGLN2, TAGLN3, TALDO1, TBCB, TCP1, TENM4, TF, TGM1, TGM3, THRAP3, TIPRL, TJP1, TKT, TLN2, TMEM33, TMOD2, TNPO1, TOP1, TPI1, TPM3, TRA2B, TRAP1, TRIM2, TUBA1B, TUBB, TUBB2A, TUBB2B, TUBB3, TUBB4A, TUBB4B, TUBB8, TUFM, TXN, U2AF1, U2AF2, UBA1, UBAP2L, UCHL1, UPF1, UQCRC2, UQCRQ, USO1, USP5, VAPA, VARS1, VAT1, VAT1L, VCL, VCP, VDAC1, VDAC2, VDAC3, VIM, VWA5A, WARS1, WDR1, WDR47, XAB2, XRCC5, YWHAB, YWHAE, YWHAG, YWHAH, YWHAQ, YWHAZ, ZC2HC1A, ZCCHC3, ZG16B, ZNF512, ZYX
Column: ACEL-24-e70215-s001.xlsx-S1a_All_hits_before_filtering-Unnamed_24

Genes (59): AASDHPPT, ACAA1, ACOT8, ACOX1, ACTR2, AGPS, ARPC2, ASCC3, ATAT1, CAPZB, CASK, CELSR3, CORO7, CPS1, CROT, DCX, DECR2, DOCK7, ECH1, EIF4B, EIF4G1, EML4, EPHX2, FERMT2, G6PD, GNAZ, GNG2, GPI, GSK3B, HSD17B4, HSPH1, JPT1, KIF21A, LONP2, LUZP1, MACF1, MAP2, MAP4, MAPT, MARCKS, MINK1, NUDT12, PEX14, PEX5, PHYH, PNPLA8, PPP1R9A, PRRC2A, PTGES3, RALA, REPS1, SCP2, SH3PXD2B, SHANK2, STX1B, TJP1, TMEM33, ZC2HC1A, ZCCHC3
Column: ACEL-24-e70215-s001.xlsx-S1b_All_hits_after_filtering-Unnamed_50

Genes (17): ACTR2, ATAT1, CPS1, DOCK7, EIF4G1, GNG2, GPI, GSK3B, LUZP1, MAP4, MAPT, MARCKS, PRRC2A, RALA, SH3PXD2B, TJP1, ZCCHC3
Column: ACEL-24-e70215-s001.xlsx-S2_Isoform_interactions-Table_S2_Isoform-specific_interactions_see_Fig_6d

Genes (7): ACTR2, CELSR3, CPS1, HSPH1, LUZP1, MAPT, RALA
Column: ACEL-24-e70215-s001.xlsx-S3_Sorting-specific_interactor-Table_S3_Interactions_enriched_for_Tau_isoforms_vs_Nterm-Tau_see_Fig_6e_f

Genes (32): AASDHPPT, ACAA1, ACOT8, ACOX1, AGPS, ARPC2, ASCC3, ATAT1, CORO7, CROT, DECR2, DOCK7, ECH1, EIF4G1, EPHX2, G6PD, GNG2, HSD17B4, LONP2, NUDT12, PEX14, PEX5, PHYH, PNPLA8, PPP1R9A, PRRC2A, REPS1, SCP2, SHANK2, STX1B, TMEM33, ZCCHC3
Column: ACEL-24-e70215-s001.xlsx-S4_gProfiler_Nterm_Input_IDs-Table_S4_GO_term_analysis_by_gProfiler_Nterm-specific_interactors_input_Ids_based_on_Fig_6e_f

Genes (10): ACAA1, ACOT8, ACOX1, CROT, DECR2, ECH1, HSD17B4, LONP2, PEX5, SCP2
Column: ACEL-24-e70215-s001.xlsx-S5_gProfiler_Nterm_EDITED-Table_S5_GO_term_analysis_by_gProfiler_Nterm-specific_interactors_edited_for_Fig_6g_h

Genes (31): ACTR2, ATAT1, CAPZB, CASK, CELSR3, CPS1, DCX, DOCK7, EIF4B, EIF4G1, EML4, FERMT2, GNG2, GPI, GSK3B, HSPH1, JPT1, KIF21A, LUZP1, MACF1, MAP2, MAP4, MAPT, MARCKS, MINK1, PRRC2A, RALA, SH3PXD2B, TJP1, ZC2HC1A, ZCCHC3
Column: ACEL-24-e70215-s001.xlsx-S9_Volcano_plot_6d_Input_IDs-Table_S9_Volcano_plot_Fig_6b_Input_IDs

Genes (53): AASDHPPT, ACAA1, ACOT8, ACOX1, AGPS, ARPC2, ASCC3, ATAT1, CAPZB, CASK, CELSR3, CNOT12, CORO7, CPS1, CROT, DARS1, DCX, DECR2, DOCK7, ECH1, EIF4B, EIF4G1, EML4, EPHX2, FERMT2, G6PD, GNAZ, GSK3B, HSD17B4, HSPH1, JPT1, LONP2, LUZP1, MACF1, MAP2, MAP4, MINK1, NUDT12, PEX14, PEX5, PHYH, PNPLA8, PPP1R9A, PRRC2A, PTGES3, REPS1, SCP2, SH3PXD2B, SHANK2, STX1B, TJP1, TMEM33, ZCCHC3
Column: ACEL-24-e70215-s001.xlsx-S10_Volcano_plot_6e_Input_IDs-Table_S10_Volcano_plot_Fig_6e_Input_IDs

Genes (48): AASDHPPT, ACAA1, ACOT8, ACOX1, ACTR2, AGPS, ARPC2, ASCC3, ATAT1, CAPZB, CASK, CNOT12, CORO7, CROT, DARS1, DCX, DECR2, ECH1, EML4, EPHX2, G6PD, GNAZ, GNG2, GPI, GSK3B, HSD17B4, JPT1, KIF21A, LONP2, MACF1, MAP2, MAPT, MARCKS, NUDT12, PEX14, PEX5, PHYH, PNPLA8, PPP1R9A, PTGES3, RALA, REPS1, SCP2, SHANK2, STX1B, TMEM33, ZC2HC1A, ZCCHC3
Column: ACEL-24-e70215-s001.xlsx-S11_Volcano_plot_6f_Input_IDs-Table_S11_Volcano_plot_Fig_6f_Input_IDs

Paper: PMC12611310
